Paper: PMC11347307
Gene lists read by software from the paper's tables and supplementary files (Rummagene). Names were converted to human gene symbols, whatever the organism studied; row order is not kept.

Column: Table1.xlsx-KMsurvival_OS_result_ERCC-Gene; Table1.xlsx-KMsurvival_DFS_result_ERCC-Gene; Table1.xlsx-KMsurvival_DSS_result_ERCC-Gene; Table1.xlsx-KMsurvival_PFS_result_ERCC-Gene; Table2.xlsx-drugCor_ERCC-Gene
Genes (7): ERCC2, ERCC5, ERCC6, ERCC1, ERCC4, ERCC3, ERCC8
